Paper: PMC10542456
Source: Rummagene, which extracts columns of genes from supplementary tables. Genes are given as human symbols even where the study used another organism, and not in the table's order.

Column: rstb.2022.0243.nxml-Table_2-PRMT_isozymes
Caption: of the PRMTs has been connected with multiple types of cancer, as highlighted in **table 2**  Deregulation of PRMTs in different cancer typesPRMT1PRMT2PRMT3PRMT4 (CARM1)PRMT5PRMT6PRMT7PRMT8
Genes (7): PRMT1, PRMT2, PRMT3, PRMT5, PRMT6, PRMT7, PRMT8
